Paper: PMC9283442
Gene lists read by software from the paper's tables and supplementary files (Rummagene). Names were converted to human gene symbols, whatever the organism studied; row order is not kept.

Column: 41598_2022_16219_MOESM1_ESM.docx-4-Genes
Caption: with their fold-change compared to normal brain tissues can be found in Supplementary Table **S1**  Supplementary Information
Genes (6): TGIF2 SMAD7 ZEB1 STAT3 FGFR1 CDK6
